Gene lists read by software from the paper's tables and supplementary files (Rummagene). Names were converted to human gene symbols, whatever the organism studied; row order is not kept.

Genes (18): CSMD2, EFNA5, GEMIN4, EPN3, CREBBP, HAP1, B3GNT2, GNAO1, ATXN1, DUSP15, GLIS1, ATN1, ATXN2, ELAPOR2, ATXN10, CNPY1, DNM1L, NOS3
Column: Table_1.DOCX-0-Gene

Paper: PMC11267620
